Paper: PMC8511347
Source: Rummagene, which extracts columns of genes from supplementary tables. Genes are given as human symbols even where the study used another organism, and not in the table's order.

Column: v1.xml-Table_4-Unnamed_0
Genes (9): LGALS3 HGF TIMP1 GAS6 SPP1 SERPINE1 PGF CD44 CLDN4
